Paper: PMC8999694
Source: Rummagene, which extracts columns of genes from supplementary tables. Genes are given as human symbols even where the study used another organism, and not in the table's order.

Column: jcm-11-01787.nxml--Protein
Caption: into the protoporphyrin heme synthesis pathway, is also related to oxidative stress homeostasis [84,91,92,93] (**Table 2**)  Gene expression related to T13 and T18 pathogenesesATP7BBRCA2CHAMP1MIPEPRB1FECHNPC1SMAD
Genes (6): GC, SERPINA1, LEP, TTR, RETN, IGFBP1
